Paper: PMC10645425
Gene lists read by software from the paper's tables and supplementary files (Rummagene). Names were converted to human gene symbols, whatever the organism studied; row order is not kept.

Column: elife-87081-supp1.docx-1-Gene
Caption: differentiation. qPCR primers applied for each marker for evaluating organoid development are listed in **Supplementary file 1a**  Tables of qPCR primer pairs.(a) qPCR primer pairs applied to detect relative expression of key markers during skeletal muscle organoid development. (b) qPCR primer pairs applied for diffusion map analysis of early skeletal muscle organoid development
Genes (30): ALDH1A2, EOMES, ETS1, FGF8, FOXC1, FOXC2, FOXD3, GDF7, IRX3, LHX1, MAFB, MEOX1, MSX1, NANOG, OSR1, PAK3, PAX1, PAX2, PAX3, PAX6, PAX9, POU5F1, RIPPLY2, SOX17, SOX2, TBX6, TCF15, TFAP2A, WNT3A, ZIC3
